Paper: PMC7907521
Source: Rummagene, which extracts columns of genes from supplementary tables. Genes are given as human symbols even where the study used another organism, and not in the table's order.

Column: fneur-11-617472.nxml--Locus
Caption: subclassified by aura and the diagnostic symptoms at the 46 SNPs are shown in **Table 3**  Genetic models# selected with the BIC penalty for the three nested migraineur samplesPRDM16near TSPAN2-NGFTRPM8Near TGFBR2FHL5-UFL1HPSE2MRVI1IGSF9BMPPED2Near FGF6LRP1RNF213
Genes (8): HPSE2, IRAG1, LRP1, PRDM16, MPPED2, TRPM8, IGSF9B, RNF213
